Paper: PMC11067031 (part 3 of 3)
Source: Rummagene, which extracts columns of genes from supplementary tables. Genes are given as human symbols even where the study used another organism, and not in the table's order.

Column: pnas.2317690121.sd17.xlsx-Sheet1-PML_RARA_interacting_proteins_PML_RARA-TurboID_and_TurboID_PML_RARA_vs_TurboID_cDNA
Genes (267): PRR12, PIAS3, ATF2, RAVER1, INTS1, INTS5, FOXP1, UBA2, FOXK2, PIAS4, WAC, SMC5, EMSY, FKBP5, IKZF2, SBNO2, MED17, SPEN, SUPT6H, NAB2, FOXK1, CREBBP, TOP3A, CCDC174, LDB1, NRIP1, SDE2, GPKOW, SENP6, SMG7, KDM1B, MORC3, PPP4R2, RADX, DBR1, MASTL, KMT2C, NR2C1, ACO2, ACADL, INTS4, MED19, ZNF281, KMT2E, RMI1, HDAC4, SETD5, IRF2BP2, NFRKB, MED26, CHEK2, PAXIP1, ATXN1, RBBP8, GATA2, NCOR1, TRIM24, APLF, TAF5L, PMS2, EYA3, PPIL4, EP300, DNAJC6, ZMYM5, RBL2, CHD8, ASXL2, KDM6A, HDAC3, TRIM35, TLE3, RTF1, RAI1, ELF1, SMARCAL1, ICE1, GPS2, ETV3, KHDC4, WDR70, TET2, SIRAL1, PRPF18, NCOA6, INTS3, GSE1, NSD1, ZBTB33, RAD54L2, CSTF3, ERCC3, ZNF609, DAXX, CTC1, INTS2, RNF40, PRPF40B, BMP2K, PIAS1, JMJD1C, SEPHS1, KMT2D, GMEB1, BRD2, BAP1, ELL, ATM, BLM, PCIF1, ZNF148, STN1, ZFPM1, PREP, TRPS1, TBL1X, ZMYM2, BCOR, ATN1, ETV6, INTS6L, ERCC5, ATR, NELFB, NBN, ZNF318, NCOA2, ARID5A, TET3, ATF7IP, CIC, RING1, TRIM33, NR2C2, TLE1, GTF2H1, TBL1XR1, CWF19L2, ESS2, FANCA, RAB38, HDAC5, CDK4, PHF21A, MBIP, TLK2, TLK1, CTDP1, ATRX, ZNF106, TCF20, MED13, SUGP1, YEATS2, NSD3, SETDB1, MED23, KCTD10, BRCA1, TIMELESS, NCOA1, ZNF451, MEF2D, MED16, RARA, PPIL2, UBN2, KNL1, ANKRD11, CASP8AP2, RUNX1, GATA1, TRPV2, TRIM27, RXRA, KDM1A, SPDL1, MBTD1, HIRA, HMBS, ERCC4, INTS9, RBM22, ACSS2, NCOA3, GMEB2, KANSL3, BICRA, IRF2BPL, RBM33, JUNB, SMC6, CDK7, ARL14EP, RESF1, EPM2AIP1, LIN54, MGA, RCOR3, POGZ, KDM3A, KANSL2, MED8, DNTTIP1, CBFA2T3, MED13L, ARNT, ZNF280D, AHCY, QRICH1, CHD1L, XRCC5, POT1, SUPT5H, CBFA2T2, RACGAP1, BRD8, SETX, CIT, ZZZ3, MED14, ATF7, PAPOLG, PROSER1, MNAT1, RXRB, UBN1, ARID1B, SAP130, CSNK2A2, TRERF1, WDR5, FLI1, INTS7, IRF2BP1, MED24, TOPBP1, ZNF608, INTS11, SIRT1, RNF20, ZBTB1, SUPT20H, NCOR2, NFATC2IP, MYBL2, BRIP1, CTBP1, AFF4, ARID1A, WDR33, NELFA, CCNT1, MED1, MED4, UBXN7, ZMYM4, E2F8, NELFCD, NACC1, SAE1, NFIL3, MED7, NAB1, SLU7, PML, JUND

Column: pnas.2317690121.sd18.xlsx-Sheet1-DNA_binding_dependent_PML_RARA_interacting_proteins_PML_RARA-TurboID_and_TurboID_PML_RARA_vs_TurboID-C88A_PML_RARA
Genes (33): WIZ, EMSY, BRD8, TRERF1, JUND, IKZF2, TJP1, TNRC6B, PPP1R10, FLNB, ESYT1, SCIN, VPS13C, NEK7, FOXP1, GATA2, ATP1A1, NR2C1, INTS6L, KMT2C, HDC, PRR12, NSD1, SYNE3, ELF1, RAB38, SUPT20H, ARID1A, MBTD1, DEPDC7, ZMYM4, DNAJC6, ARID1B
